Paper: PMC12512939
Source: Rummagene, which extracts columns of genes from supplementary tables. Genes are given as human symbols even where the study used another organism, and not in the table's order.

Column: 12935_2025_4000_MOESM1_ESM.xlsx-Sheet1-Primer
Genes (8): MATN3 PLD1 TLR3 EDC4 PRSS3 DEFB1 SGCE GIPC2

Column: 12935_2025_4000_MOESM2_ESM.txt--logFC
Genes (209): NRP1 TRNP1 SGK1 IL17D ALDH7A1 DUSP7 ALDH5A1 MRPS2 NDUFA8 DIPK1A C12orf75 TNC CCNYL1 ASAH2B KLHL13 ALDH4A1 MAP2K6 PODXL2 NANOS1 DMAC2 RNF135 PIN4 RPL35 ITGB1 NUP214 GLS MXRA8 TMEM40 HOXC11 DMBX1 IFI35 RILPL2 KREMEN1 RXFP4 XRCC1 LIF GOLGA8B PNMA2 RGPD2 AGBL2 SGMS1 GPI THEMIS2 PDLIM3 ZNF608 BTC XPO7 MBOAT2 CEP20 RNF8 WDR5 KLF6 MOSPD1 NXPH4 FHOD1 HOXB3 AHRR LPAR3 HSPH1 ELOB HOXB7 PIK3R4 SORD BCKDHA FZD8 TLE1 RARA ADAM19 SMAD6 HAUS1 MAGEE1 GTF2IRD2B GOT2 ACD ELP1 HYI WNK2 RGS16 BCL2 VMP1 CYB5R2 PC CHST11 SKP2 FOSB LARS2 INTS9 ACACA CPOX CAMK2D SLC17A5 EDC4 SAPCD2 FOS RFT1 CFAP263 DROSHA TMEM106B ATG16L1 FRMD5 ADRA1B MFSD12 CERCAM MBD1 CHML CARHSP1 SCD5 EEF1AKMT1 PPP1R26 RGPD1 TM4SF1 ANXA2R SMC6 CPD ARL4A ST6GAL1 ELFN2 SHMT1 REEP4 PRRG4 PPARG ITPRID2 SIGIRR DUSP18 FEZ1 EBF4 STK40 FZD7 BIRC3 NOS1AP LAMA4 CAVIN3 WDR18 PRPF4 MOSMO HCFC1R1 NTSR1 TBC1D8 NUP210 ZC3H18 GULP1 MOCS1 GAB2 TCEAL1 MNMIP1 ABCG2 KCNF1 ARHGAP26 CPEB2 GEM PRKCH STAM2 TOMM34 IRF7 KSR1 MRPS26 DMAC1 ANPEP MMD HOXC4 PPIF ABRAXAS1 CIAPIN1 ARG2 ACSL1 DYM REEP3 SERTAD2 ATP6V0D1 USP20 AKR1E2 SPOUT1 TMEM161A PEX5 PARD6G EPS8 GCH1 MVD ATP5F1A NHERF2 SSH2 ONECUT3 ST6GALNAC4 KATNB1 MYC PIP4K2A DUS2 NRGN SNX8 ANXA1 MFAP2 MCCC1 RASSF3 TIPE1 SLC27A4 NPIPB12 EFHC1 FHL2 MYLK CDC26 SF3B3 TMEM231 ADCK2 IFNE DKK1 FAXC PTPRF FAM20C CELSR2

Column: 12935_2025_4000_MOESM3_ESM.txt--Coeffcient
Genes (57): ALDH5A1 KLF6 PPARG CHML USP20 ARHGAP26 IFI35 MAGEE1 MOCS1 ADCK2 ARG2 FHL2 ATP6V0D1 FZD7 MBD1 ITGB1 GCH1 HOXC4 KATNB1 HOXB7 LIF SERTAD2 CELSR2 ATG16L1 MRPS2 HOXC11 EPS8 BCKDHA PODXL2 ACD DKK1 REEP3 MFAP2 NUP214 CHST11 PEX5 EDC4 GULP1 MRPS26 IL17D FRMD5 TM4SF1 BIRC3 NRGN CCNYL1 TMEM231 MBOAT2 RASSF3 SMAD6 CYB5R2 RNF135 EBF4 WDR18 MOSPD1 WDR5 KREMEN1 NDUFA8
